Paper: PMC12724280
Gene lists read by software from the paper's tables and supplementary files (Rummagene). Names were converted to human gene symbols, whatever the organism studied; row order is not kept.

Column: jvi.01421-25-s0001.docx-0-Cytokine
Genes (9): CCL5, IL10, IL17A, IL2, IL3, IL4, IL5, IL6, TNF
